Source: Rummagene, which extracts columns of genes from supplementary tables. Genes are given as human symbols even where the study used another organism, and not in the table's order.

Genes (35): ADAM32 ADAMTS2 CABLES1 CASP1 CCN6 CD55 CDK14 CHI3L1 COL4A1 COL4A2 CYFIP1 DCBLD1 EGF EGFLAM FOXO1 HAS1 HBEGF ITGB8 ITGBL1 MAP3K1 MAP3K5 MEFV MGMT MMP20 P2RX6 PHLPP1 PTGIS PTPN14 RASGRF2 RXRA STAT3 STK24 TGFBR2 TIMP2 TRAF2
Column: v1.xml-Table_2-Unnamed_0

Genes (30): ADAM12 AKT3 AXIN2 CD93 COL1A1 COL22A1 COL4A1 COL4A2 COL6A1 CREB5 DNMT3A EGF FOXO1 IGSF6 ITGA4 ITGB8 MAP3K1 MEFV MYEF2 P2RY6 PLXNA2 PRKCZ PTPN14 RHOJ SRPK2 ST14 SYNJ2 TIMP2 TNF TRERF1
Column: v1.xml-Table_3-Gene

Paper: PMC3549371
